Gene lists read by software from the paper's tables and supplementary files (Rummagene). Names were converted to human gene symbols, whatever the organism studied; row order is not kept.

Genes (6): C4A, C6, C3, C2, C7, C5
Column: mbc-31-2841-s004.xlsx-A_Markers-Unnamed_6
Caption: Click here for additional data file

Paper: PMC7851862
